Paper: PMC3463433
Gene lists read by software from the paper's tables and supplementary files (Rummagene). Names were converted to human gene symbols, whatever the organism studied; row order is not kept.

Column: 1471-2164-13-276-S3.xls-Sheet1-Table_S1_PCR_primer_sequences
Caption: designed based on the conserved nucleotide sequences of the known Lepidoptera mitogenome sequences (Table **3**)  Additional file 3 Table S1. PCR primer sequences  Click here for file
Genes (8): ATP5PF, F9, F10, F8, F5, F3, F7, F2
